Paper: PMC13512525
Gene lists read by software from the paper's tables and supplementary files (Rummagene). Names were converted to human gene symbols, whatever the organism studied; row order is not kept.

Column: v1.xml-Table_3-Symbol
Genes (7): ACTN3 HFE GSTP1 CKM ACE AMPD1 CYP2D6
